Paper: PMC10231836
Gene lists read by software from the paper's tables and supplementary files (Rummagene). Names were converted to human gene symbols, whatever the organism studied; row order is not kept.

Column: pone.0282958.s001.docx-0-Gene_name
Caption: affects mitochondrial function, and we found that mitochondrial genes were downregulated in this study (**S1 Table**)  Significantly differentially expressed mitochondrial genes with FDR values, and log2FC values are shown.(DOCX)  Click here for additional data file
Genes (8): MT-ATP8, MT-CO3, MT-ND3, MT-ND5, MT-ND4L, MT-CYB, MT-CO1, MT-ATP6

Column: pone.0282958.s003.xlsx-Upregulated_genes_p_0_05-GeneID
Caption: synthesis. Genes encoding proteins that are active during S were also downregulated (Fig 9D, **S1 Data**)  (XLSX)  Click here for additional data file
Genes (179): MARCHF1, NFASC, ZCCHC18, ADAM23, STMN4, C1QL2, RUFY3, NEURL1, GDAP1L1, PNMA8A, ATP8A2, KCNC1, GABRG3, MCF2L2, PTPN5, IGFBPL1, ACE, NTN4, NECAB1, FOXG1, VCAN, ARK2C, CMIP, GABRA3, SYNE2, L1CAM, KLF7, CADM1, ASPHD1, SLCO5A1, SYT1, ERC1, COL9A2, WSB1, MKRN3, LINGO2, ABLIM2, NBPF20, ATP2B3, SRRM4, RIMS4, SYP, PTPRN2, KCNJ3, FZD5, SEZ6L2, BTBD8, GABRB1, GCK, BBC3, XKR7, NECTIN3, RAPGEF5, AFF2, HDC, RXRG, KIF3C, TRANK1, MPPED1, CDKL5, NREP, PPFIBP1, GPC3, EPHA2, ZNF462, MAML3, DOK4, BSN, MYH7, STMN2, SPNS2, JPH3, NRG1, PEG10, NNAT, TMEM151B, CHD3, PRKCZ, CNTNAP4, LRCH2, ANKRD24, QRFPR, KIF17, ATCAY, PHACTR3, SOX3, AMPH, PAM, CHGB, SCG2, SH3GL3, BCL11A, SPTAN1, MRFAP1L1, IRGQ, GABRA5, DCTN1, PNMA8C, RUSC2, FREM2, ZNF772, TRERF1, CNGB1, PODNL1, ZSCAN2, CELF3, PLXNC1, SLC8A1, ISLR2, CAMK2A, SYT4, OBSCN, TSHZ2, NKX2-1, NYNRIN, GAS6, DMTN, MCF2L, NSG2, CA10, RBFOX3, SLC4A7, RCAN3, GREB1, GSE1, NKAIN1, HPCAL4, SOX4, ADCY5, HPCAL1, ARG2, RPS6KL1, SH2D3C, NRSN1, CACNB3, KIF21B, MACROH2A2, P2RX3, SAMD5, POU2F2, TAFA2, NHSL2, ST18, KIF5A, SLIT2, C1orf216, CCSER1, SOX14, DPYD, PCSK2, SLC37A1, UNC5D, CRABP2, RGS7BP, CYLD, MED12L, KCNG3, PRRG3, KSR2, PRDM16, SHROOM3, EYS, TRIM36, MAGEL2, SYN3, PCDH17, SLC5A3, FOXO1, NRCAM, MMRN1, CELSR3, MYO1B, HR, EFNA5, RAPH1, RALYL, DTX1, GRIK3, RAB3B

Column: pone.0282958.s003.xlsx-Upregulated_genes_p_0_05-Gene_name; pone.0282958.s003.xlsx-Upregulated_genes_p_0_05-HGNC
Caption: synthesis. Genes encoding proteins that are active during S were also downregulated (Fig 9D, **S1 Data**)  (XLSX)  Click here for additional data file
Genes (181): EYS, HPCAL4, PCDH17, TRERF1, VCAN, KIF17, SEZ6L2, LRCH2, KIF3C, SYT1, GCK, RPS6KL1, PNMA8A, HDC, C1QL2, MCF2L, ZSCAN2, ISLR2, P2RX3, MCF2L2, SH2D3C, CMIP, KIF5A, GABRA5, MKRN3, GREB1, MAGEL2, KCNJ3, MRFAP1L1, NKAIN1, IRGQ, NRSN1, SOX14, MACROH2A2, CACNB3, FOXO1, HR, ZCCHC18, CDKL5, DCTN1, PRRC2B, STMN2, SH3GL3, UNC5D, FZD5, KSR2, TAFA2, NECTIN3, MARCHF1, EFNA5, PNMA8C, KIF21B, CELSR3, NFASC, CYLD, HPCAL1, NEURL1, NYNRIN, RIMS4, ASPHD1, GABRG3, DPYD, SYP, MAML3, SOX4, NHSL2, SYN3, RUFY3, ZNF772, SPNS2, LINGO2, NECAB1, CHGB, RGS7BP, NREP, WSB1, CRABP2, PRDM16, MED12L, TRIM36, GABRA3, PAM, COL9A2, NNAT, KCNG3, RAPGEF5, PTPRN2, CAMK2A, MMRN1, RUSC2, TRANK1, CHD3, STMN4, ACE, MYO1B, BBC3, POU2F2, GPC3, C1orf216, ZNF462, TSHZ2, MYH7, DMTN, NTN4, FREM2, ADAM23, PRKCZ, AMPH, CCSER1, DTX1, CADM1, SRRM4, IGFBPL1, GDAP1L1, GSE1, ATP2B3, BCL11A, TMEM151B, SYNE2, SLC37A1, KLF7, PRRG3, SYT4, ANKRD24, ATP8A2, SHROOM3, EPHA2, KCNC1, MPPED1, ARK2C, PLXNC1, QRFPR, PHACTR3, DOK4, XKR7, OBSCN, CNTNAP4, SLC5A3, ARG2, ST18, BTBD8, PPFIBP1, ADCY5, GABRB1, ATCAY, SLCO5A1, SOX3, SLC8A1, ERC1, GRIK3, SLIT2, FOXG1, NKX2-1, RAB3B, RCAN3, L1CAM, PEG10, NRG1, GAS6, NBPF20, RBFOX3, SCG2, ABLIM2, RALYL, BSN, SLC4A7, CNGB1, PODNL1, RXRG, NRCAM, CELF3, CA10, JPH3, PCSK2, RAPH1, SPTAN1, NSG2, AFF2, PTPN5, TEC, SAMD5

Column: pone.0282958.s003.xlsx-Downregulated_genes_p_0_05-GeneID
Caption: synthesis. Genes encoding proteins that are active during S were also downregulated (Fig 9D, **S1 Data**)  (XLSX)  Click here for additional data file
Genes (232): H2AX, GMNN, INAVA, CKAP2L, RPH3A, NUSAP1, H2AC11, H2BC10, MCM3, WDR62, CHAF1B, NCAPG, MNS1, STK17B, ABHD4, SLC38A3, SGO2, COLGALT2, CCNA2, GPR156, H2AC13, RBBP8, DLGAP5, CHAF1A, NKX6-2, ORC6, SKP2, CDKN2C, KIF14, NKX2-2, CDK1, CENPI, COL12A1, SLC38A12, PSAT1, CEP55, BGN, ATAD2, ZIC2, ID2, KIF2C, C1QL4, CDCA5, DBF4, TMEM106C, PIMREG, PLK4, AURKB, SLC7A11, C10orf105, MCM10, EME1, ESCO2, DNAH9, TROAP, KIF20A, HMGB2, H2AC4, GINS2, PSMC3IP, TYMS, TK1, CCNB2, DBI, H2BC15, H2BC9, CCNB1, KIF4A, ZNF850, ATP5MK, H2BC14, ASF1B, ADAMTS2, HMMR, TTYH2, SMC2, GRM3, BRCA1, ZNF367, PDPN, WWC1, KIF11, MAP3K5, GPR137B, ENHO, H2AC16, TNC, MCM4, FANCD2, ESPL1, POGLUT3, MLC1, TENM3, PAICS, MCM6, KIF24, KIF20B, RFC5, CDKN3, RACGAP1, NCAPG2, CENPK, E2F1, GLI2, UBE2C, FAM111B, OLIG2, CDC45, CSMD3, RFC2, ABCE1, HJURP, CDC25B, H2AC14, LRRCC1, CDK2, FANCI, TIMELESS, EGFR, RECQL4, NDC80, LHX9, MYBL1, POC1A, FOXM1, PBK, F3, NFIB, KCNJ10, SOX8, SYNM, ITPR2, SIGMAR1, OMG, ADD3, CDT1, NDNF, OLIG1, RTKN2, PTTG1, KIF18A, CENPE, OPHN1, C3orf70, IQGAP3, SPAG5, MAD2L1, PLP1, PMP2, CDC20, DHFR, SCARA3, KIF18B, GAREM2, H2BC4, METRN, POU3F4, BMPR1B, RAD54L, BRIP1, PRR11, MCM2, RAD51AP1, CENPU, SNN, SOWAHC, BUB1, ECT2, H2BC18, MXD3, CDCA8, CDCA3, DTL, LIX1, RFX4, TLL2, INCENP, SEMA3D, MTHFD1, SMC4, ERBB4, TTK, NFIX, BIRC5, GAS2L3, NKX6-1, DDAH1, SLC6A9, SLC44A1, BRCA2, POU3F3, CENPA, TMTC1, ID1, NCAPH, NEMP1, PARP9, PDE1A, VEPH1, DDIAS, DEPDC1, TGFB2, MBP, H2BC17, KIF23, IGSF11, CDCA2, PLK1, SGO1, H1-2, MYBL2, CENPN, PLPP3, AURKA, NUF2, SDK1, LRIG1, TPX2, DIO3, H3C12, ASPM, EXO1, MCM5, LCNL1, GTSE1, CXCR4, GNB4, TOP2A, ANLN, MELK, HES6, ARHGEF4

Column: pone.0282958.s003.xlsx-Downregulated_genes_p_0_05-Gene_name; pone.0282958.s003.xlsx-Downregulated_genes_p_0_05-HGNC
Caption: synthesis. Genes encoding proteins that are active during S were also downregulated (Fig 9D, **S1 Data**)  (XLSX)  Click here for additional data file
Genes (241): KIF14, TENM3, H2AC11, PSMC3IP, MYBL2, ADD3, H3C3, ZNF850, WWC1, NCAPG, NFIX, CDK1, E2F1, CDC20, CHAF1B, DIO3, CCNB1, MTHFD1, OLIG2, H2AC4, MXD3, TGFB2, CDCA2, CCNA2, MCM2, MT-ATP8, H2AC16, TNC, DNAH9, SCARA3, NKX6-2, SDK1, KIF20B, SLC38A3, TROAP, VEPH1, SOWAHC, SLC38A12, DEPDC1, PSAT1, SGO1, MCM10, DDIAS, BRCA2, RAD51AP1, SLC7A11, LHX9, MLC1, INAVA, RTKN2, POGLUT3, COL12A1, GLI2, MBP, H2AX, ID1, BUB1, TLL2, OPHN1, ASPM, RFC2, DLGAP5, CDCA5, KIF2C, MT-ND5, SPAG5, H2AC14, PLK1, H3C12, CKAP2L, ATAD2, MT-CO3, HMGB2, SKP2, GNB4, NEMP1, NFIB, ENHO, METRN, NDC80, CENPA, NDNF, BRCA1, MCM5, TOP2A, CENPU, AURKA, NCAPH, KIF18B, OLIG1, PBK, MYBL1, H1-2, RACGAP1, CDC25B, NKX6-1, DBI, ESPL1, C10orf105, BRIP1, NCAPG2, KCNJ10, H2BC18, ID2, CEP55, KIF24, TPX2, TMTC1, MELK, BGN, PDPN, KIF23, C1QL4, PLP1, AURKB, CDT1, ITPR2, KIF11, PRR11, MT-ND3, NUF2, CDCA3, GMNN, HJURP, GAREM2, H2BC15, IQGAP3, ZNF367, FOXM1, TTK, CDK2, DTL, MT-CYB, CXCR4, ORC6, ZIC2, LIX1, MNS1, TK1, ESCO2, OMG, SLC6A9, PARP9, TTYH2, CDKN2C, SMC2, PAICS, CENPN, MCM3, H2BC4, POU3F3, PLK4, RBBP8, NKX2-2, CDKN3, PLPP3, HES6, F3, POU3F4, FANCD2, RAD54L, EGFR, STK17B, CDC45, UBE2C, POC1A, LRRCC1, SEMA3D, DDAH1, CHAF1A, GPR137B, MT-ATP6, GPR156, PDE1A, FANCI, TMEM106C, MT-CO1, RFC5, ANLN, ERBB4, BMPR1B, INCENP, H2BC10, GTSE1, HMMR, NUSAP1, ABHD4, KIF18A, SMC4, COLGALT2, ABCE1, DBF4, LCNL1, EME1, SGO2, CENPK, SOX8, MCM4, CENPI, H2AC13, GINS2, RFX4, ADAMTS2, RECQL4, RPH3A, EXO1, ECT2, PIMREG, CSMD3, TIMELESS, DHFR, ATP5MK, MT-ND4L, PTTG1, KIF20A, MAP3K5, H2BC9, LRIG1, SNN, GAS2L3, SYNM, BIRC5, SIGMAR1, ARHGEF4, CDCA8, KIF4A, MCM6, CENPE, ASF1B, IGSF11, PMP2, C3orf70, GRM3, MAD2L1, SLC44A1, H2BC17, FAM111B, H2BC14, CCNB2, TYMS, WDR62

Column: pone.0282958.s003.xlsx-All_genes_p_0_05-GeneID
Caption: synthesis. Genes encoding proteins that are active during S were also downregulated (Fig 9D, **S1 Data**)  (XLSX)  Click here for additional data file
Genes (411): POGLUT3, KIF20A, CRABP2, POU3F4, GRM3, H2BC14, FOXM1, GRIK3, IRGQ, KIF23, CHAF1A, MYO1B, MED12L, CDCA5, CENPI, H2BC17, STK17B, SIGMAR1, CKAP2L, INCENP, MCM3, GABRB1, CCNB1, GCK, MBP, SLC5A3, ENHO, NDNF, SLIT2, ATAD2, GAS2L3, CENPA, DDAH1, SGO2, ST18, RFX4, SLC44A1, AURKA, RXRG, SOX4, MCF2L, KIF5A, NRSN1, KIF24, ADAMTS2, SYNE2, GSE1, MLC1, BSN, MAML3, MYH7, KLF7, KIF3C, DBF4, TPX2, MCM2, NTN4, MYBL2, ID1, TGFB2, CHGB, ADCY5, RAPGEF5, KIF14, BTBD8, BIRC5, MCM6, VEPH1, H2AC16, DTL, ADAM23, CAMK2A, PSMC3IP, DMTN, HJURP, BGN, ITPR2, PTPRN2, ASPHD1, KIF11, NKX6-1, SPTAN1, GLI2, CDC25B, NHSL2, ANLN, NFIX, IGFBPL1, FANCI, ZNF367, CA10, NEURL1, MRFAP1L1, DEPDC1, ANKRD24, PPFIBP1, ESPL1, SOWAHC, SCARA3, KIF21B, OMG, P2RX3, DTX1, OPHN1, ASF1B, COLGALT2, SLC8A1, PARP9, H2AC14, SPNS2, PLK1, GINS2, C10orf105, COL9A2, FZD5, PRRG3, AURKB, NKX6-2, RALYL, H2BC9, LHX9, C1orf216, RPH3A, SMC4, STMN4, BMPR1B, DCTN1, CENPK, HMGB2, NEMP1, TMTC1, LCNL1, TOP2A, ZSCAN2, NRG1, KCNG3, NFIB, ARHGEF4, C1QL4, SH3GL3, IGSF11, GTSE1, TNC, ECT2, SEMA3D, CADM1, EXO1, KCNC1, H2AX, DNAH9, SOX8, MXD3, CMIP, H2AC13, ARK2C, H2AC4, LIX1, RACGAP1, PAICS, CHD3, RTKN2, SYP, RIMS4, HMMR, TMEM106C, QRFPR, LRCH2, ABHD4, SLC7A11, SOX3, GDAP1L1, FOXG1, SLC4A7, SEZ6L2, SPAG5, CENPN, PLK4, CDKN3, NCAPG2, SMC2, LINGO2, VCAN, ADD3, NECAB1, NYNRIN, CENPU, DLGAP5, L1CAM, ATP8A2, PDPN, NCAPG, POU2F2, MAP3K5, NDC80, SKP2, F3, PHACTR3, H2BC4, FREM2, SYNM, RAPH1, ERC1, SLCO5A1, SGO1, ISLR2, FAM111B, GABRG3, GNB4, SCG2, LRRCC1, KIF18A, SYT4, SLC38A3, CNTNAP4, INAVA, PNMA8C, MACROH2A2, CDT1, CELSR3, PCSK2, TROAP, PODNL1, RFC5, UNC5D, GPC3, KIF17, SRRM4, SAMD5, RECQL4, RUFY3, NKX2-2, MTHFD1, MAD2L1, OLIG2, BRIP1, CDK1, RAD54L, TYMS, SH2D3C, DDIAS, ZNF772, DBI, PLPP3, NUSAP1, GPR137B, PRKCZ, NECTIN3, GABRA3, NSG2, TRERF1, KCNJ3, FANCD2, BBC3, ZIC2, H2BC18, H2BC15, SHROOM3, EME1, CDCA2, GABRA5, NKAIN1, HR, COL12A1, XKR7, OBSCN, CCNA2, NUF2, PDE1A, UBE2C, RCAN3, MMRN1, C1QL2, H1-2, SYN3, RUSC2, TSHZ2, IQGAP3, RBFOX3, TAFA2, OLIG1, MNS1, TTK, ZNF850, ATCAY, RAB3B, MARCHF1, ZCCHC18, EYS, KIF2C, CACNB3, NBPF20, BRCA2, GMNN, SYT1, ACE, CHAF1B, EFNA5, RAD51AP1, PEG10, GREB1, ERBB4, PLXNC1, TIMELESS, ATP5MK, MCM10, MCF2L2, CDC20, PRDM16, NKX2-1, RBBP8, POC1A, MCM4, RGS7BP, ESCO2, HPCAL4, POU3F3, PRR11, ASPM, H2AC11, TENM3, BCL11A, TLL2, DIO3, CENPE, WWC1, ATP2B3, CDKN2C, JPH3, ABCE1, CSMD3, PMP2, MYBL1, MKRN3, H3C12, CXCR4, MCM5, PTPN5, KIF20B, AMPH, EPHA2, PAM, CYLD, PNMA8A, FOXO1, NREP, DOK4, PSAT1, TTYH2, LRIG1, KSR2, SLC38A12, SOX14, RPS6KL1, STMN2, C3orf70, AFF2, EGFR, ID2, E2F1, TMEM151B, SDK1, NRCAM, WDR62, SLC37A1, GAREM2, CELF3, H2BC10, METRN, PBK, ZNF462, TRIM36, CEP55, PIMREG, GAS6, GPR156, ARG2, HES6, WSB1, SNN, CDK2, BUB1, SLC6A9, DPYD, MPPED1, CNGB1, PCDH17, HPCAL1, KCNJ10, DHFR, NCAPH, RFC2, NNAT, NFASC, KIF18B, KIF4A, CCNB2, PTTG1, CCSER1, BRCA1, CDC45, CDCA8, PLP1, TRANK1, ORC6, CDKL5, TK1, CDCA3, MAGEL2, HDC, MELK, ABLIM2

Column: pone.0282958.s003.xlsx-All_genes_p_0_05-Gene_name; pone.0282958.s003.xlsx-All_genes_p_0_05-HGNC
Caption: synthesis. Genes encoding proteins that are active during S were also downregulated (Fig 9D, **S1 Data**)  (XLSX)  Click here for additional data file
Genes (422): MCM5, CEP55, C1QL2, CAMK2A, TOP2A, ASPM, ABLIM2, RAD51AP1, DBI, GABRG3, DPYD, CYLD, NBPF20, RTKN2, ZNF367, KIF21B, CHD3, OLIG1, TYMS, SYP, BRCA1, RALYL, TSHZ2, POU2F2, CDKN3, PODNL1, SKP2, LCNL1, OBSCN, SPTAN1, SLC8A1, BRIP1, METRN, ZNF850, H2BC18, BGN, H2AC11, TMTC1, MCM10, ZNF772, OLIG2, ATP2B3, SYT4, RPS6KL1, CA10, NKX2-1, KIF11, PAM, MT-ND5, HDC, PMP2, H2BC14, DTX1, ABHD4, ZCCHC18, FOXG1, E2F1, PDE1A, CNTNAP4, DMTN, SYNE2, PPFIBP1, SMC4, MED12L, CDCA5, KIF14, NRSN1, CDCA2, CENPU, ADAMTS2, ORC6, TENM3, ZIC2, SOX3, PCDH17, VEPH1, CACNB3, NUF2, TTK, GPR156, ID1, MT-CO3, BBC3, MNS1, WSB1, SIGMAR1, GAREM2, BUB1, TLL2, PEG10, ST18, PIMREG, OMG, MCM3, PRRG3, ESCO2, NHSL2, RAB3B, SNN, DIO3, SLC5A3, C3orf70, CMIP, GTSE1, H2BC9, ATCAY, NNAT, GLI2, GINS2, PCSK2, HJURP, OPHN1, ID2, C1QL4, H2BC15, MCM6, HPCAL4, RAPGEF5, PBK, RUFY3, NRCAM, ZSCAN2, GNB4, ADCY5, UBE2C, COL12A1, SGO1, NKX2-2, SLC6A9, FOXO1, PRRC2B, NRG1, CDK1, KCNC1, XKR7, DCTN1, GREB1, UNC5D, ABCE1, CENPI, SEZ6L2, KIF18A, H2BC17, KCNJ3, SRRM4, BTBD8, FAM111B, MTHFD1, HMGB2, DOK4, ESPL1, SHROOM3, ERC1, KIF3C, SLIT2, GABRA3, IRGQ, CDC20, KIF23, MYH7, ITPR2, CRABP2, EPHA2, NFASC, KCNG3, TRIM36, PSAT1, PHACTR3, GMNN, SAMD5, SCG2, RXRG, DHFR, P2RX3, CHAF1B, FANCI, FZD5, ISLR2, RFC2, KIF20B, GABRA5, STMN2, CELF3, MELK, SDK1, AURKB, KLF7, KIF2C, TPX2, KIF17, H2AX, TGFB2, ZNF462, SEMA3D, AURKA, CHAF1A, SYT1, KIF20A, LHX9, MT-ATP6, SLC38A12, ERBB4, SOWAHC, FANCD2, H2BC10, SLC38A3, PRR11, MT-ATP8, SOX4, DNAH9, ATAD2, ARK2C, RACGAP1, PNMA8C, CDKN2C, MAD2L1, CADM1, CDCA8, MT-ND3, GSE1, NCAPG, PTTG1, H3C3, TK1, MAGEL2, RPH3A, GCK, MPPED1, MLC1, FOXM1, CXCR4, LINGO2, IGFBPL1, QRFPR, FREM2, GAS2L3, TNC, CCNB2, CSMD3, MYBL2, BSN, L1CAM, ANLN, BMPR1B, RUSC2, ADD3, NEURL1, GAS6, TTYH2, KSR2, MACROH2A2, CDCA3, H2AC14, PLPP3, GABRB1, IGSF11, LRIG1, TMEM151B, PLP1, RIMS4, ASPHD1, H2AC13, CCNA2, CCNB1, MCF2L, NDNF, PLXNC1, PNMA8A, EGFR, BIRC5, INAVA, GPR137B, RECQL4, H1-2, ENHO, ATP5MK, HR, MCF2L2, CNGB1, MCM2, MMRN1, SPNS2, NEMP1, CKAP2L, ATP8A2, ARHGEF4, F3, SMC2, CENPA, KIF4A, NKX6-2, DEPDC1, LRCH2, WWC1, H2AC4, EME1, STK17B, ADAM23, SYNM, MT-ND4L, NREP, POU3F4, MARCHF1, ARG2, NCAPH, NTN4, CENPK, MT-CO1, MAML3, SCARA3, KCNJ10, PARP9, NKX6-1, SLCO5A1, TIMELESS, GRIK3, AFF2, CHGB, DLGAP5, GPC3, NFIX, PAICS, RBFOX3, NECAB1, CENPN, PRKCZ, HPCAL1, INCENP, BCL11A, ECT2, KIF5A, COLGALT2, SLC44A1, SLC7A11, PLK4, POGLUT3, DTL, HES6, KIF24, RGS7BP, NKAIN1, NUSAP1, C1orf216, NECTIN3, EXO1, NSG2, ASF1B, H2AC16, RAPH1, PLK1, GDAP1L1, MCM4, POC1A, NCAPG2, CDK2, RFX4, AMPH, CDKL5, PDPN, POU3F3, C10orf105, LRRCC1, SLC4A7, IQGAP3, EFNA5, NYNRIN, CENPE, SOX8, JPH3, MT-CYB, PTPN5, ACE, PSMC3IP, TROAP, CDC25B, KIF18B, PTPRN2, CCSER1, MXD3, EYS, VCAN, CDC45, NFIB, MKRN3, SLC37A1, NDC80, TEC, MYO1B, ANKRD24, MAP3K5, TMEM106C, HMMR, RBBP8, COL9A2, SH2D3C, MRFAP1L1, H3C12, TAFA2, SGO2, SPAG5, SYN3, STMN4, PRDM16, DDAH1, GRM3, H2BC4, LIX1, TRERF1, RFC5, DDIAS, TRANK1, CDT1, RCAN3, DBF4, SOX14, MBP, RAD54L, MYBL1, BRCA2, SH3GL3, CELSR3, WDR62

Column: pone.0282958.s003.xlsx-All_genes_p_0_05-Unnamed_21
Caption: synthesis. Genes encoding proteins that are active during S were also downregulated (Fig 9D, **S1 Data**)  (XLSX)  Click here for additional data file
Genes (8): ESCO2, MCM6, HJURP, NUSAP1, NHSL2, MCM10, SCARA3, FOXG1
